Paper: PMC8110901
Source: Rummagene, which extracts columns of genes from supplementary tables. Genes are given as human symbols even where the study used another organism, and not in the table's order.

Column: Table_1.XLS-NEW_PK-Gene_Name
Caption: Human kinase library is listed in **Supplementary Table 1**  Click here for additional data file
Genes (307): MAPKAPK5 ULK4 PRKDC IRAK1 BRD3 PKN2 CDK2 SRC TSSK1B NEK11 LCK RPS6KA1 STK17B CDK3 EGFR MAP2K4 NRBP1 TESK2 RPS6KA3 CDK4 CDKL3 CASK NEK8 PDK2 DCLK1 CDK15 PINK1 MAP2K1 SGK1 FGR PRKAA1 AURKC PSKH1 DAPK3 PAK3 AKT1 LIMK2 JAK2 BRD2 CSF1R STK11 MET RPS6KC1 TIE1 PIM1 CLK4 UHMK1 IRAK2 RIPK3 FER PAK6 NLK RIOK1 DYRK1A BMP2K CHEK1 ULK2 MAP3K2 NTRK3 RPS6KA2 SYK EIF2AK2 MAP2K2 GUCY2C TSSK3 ULK3 GUCY2D LIMK1 MYLK PLK1 SCYL2 TP53RK FGFR3 MYLK2 MKNK2 MYLK3 TSSK2 MAP3K4 JAK1 STK32C STK26 CDKL2 RIPK4 CLK1 NIM1K ILK GCK VRK2 RPS6KA4 CSK CDK10 AURKB PRKG1 DDR2 KSR1 MAPK8 SCYL3 MASTL SNRK HIPK1 SIK2 MAST2 NEK4 OSR1 CDK16 FGFR4 BMPR1A CDK7 INSR HIPK3 DAPK2 COQ8B RIOK3 MST1R PASK MTOR IRAK3 PKN1 MAPK10 STK35 CDKL1 FLT1 DYRK3 CDK18 MARK3 MAP3K3 STK10 PIM3 DDR1 BLK FYN LMTK1 RPS6KL1 FASTK MKNK1 SPEG PAK4 CDKL5 PBK PRKX PTK2 MYT1 RPS6KA6 PRKAA2 TEC PKD2 HIPK2 CDK8 NEK7 CHEK2 NEK6 RET RIPK2 RAF1 DCLK2 STK25 CSNK1G2 ROCK1 PTK6 TTK PTK7 GRK6 RYK FGFR1 PAK1 TESK1 MAP2K5 PNCK MUSK MELK GSK3B TBCK ULK1 ADCK1 INSRR GRK5 TWF2 TEK IRAK4 EIF2AK3 MLKL CDK9 CDC7 TYK2 RPS6KB2 CDK14 CIT FGFR2 MAST4 PAK2 MAP2K6 TNK1 TLK1 PRKG2 IGF1R WHR1 TYRO3 ACVR1 TSSK6 VRK3 STYK1 VRK1 MAP2K7 CDK11A GRK4 HCK TSSK4 BUB1 MARK2 MARK1 GRK3 MOK CDK5 MAP3K7 MAPKAPK3 TLK2 MAP2K3 ROR1 AKT2 ALK SRPK2 MAPK9 TAOK2 FLT4 SCYL1 LATS2 MAP3K9 COQ8A STK24 ERN1 STK32B TBK1 MAP3K21 GRK2 ARAF ROR2 BMPR1B STK33 EIF2AK4 GAK MYO3B MAPKAPK2 SGK3 RIOK2 HSPB8 CSNK1A1 FES STK40 STK17A CDK17 SGK2 RPS6KA5 AXL NEK5 PTK2B CDK6 DCLK3 MST1 ACVR1C CDK20 SRPK1 FLT3 FRK PIK3R4 LYN NEK2 TTBK1 RIPK1 JAK3 MATK DYRK2 MAP3K5 BUB1B STK3 BMX DAPK1 HUNK TWF1 PAK5 ITK MARK4 NEK1 CLK3 MAP3K10 MAP3K20 MYO3A CLK2 ZAP70 BCKDK ACTR2 TXK LRRK2 NTRK1 MAP4K5 STK38L MAP3K6 MAK NTRK2 PIM2 PDK1 KIT DYRK1B GSK3A KDR CILK1 ACVR1B EIF2AK1

Column: Table_1.XLS-NEW_PK-HsSymbol
Caption: Human kinase library is listed in **Supplementary Table 1**  Click here for additional data file
Genes (323): GRK6 SGK1 CLK4 MAP3K14 LIMK2 EIF2AK3 MAP3K12 CDK18 CILK1 STK11 IKBKE PRKCA SPEG CDK6 MAK EPHB4 TEC MYO3A CDK8 CLK1 EPHA3 INSRR NEK7 CDK7 CSNK1G1 RAF1 PDGFRA IKBKB MARK2 CAMK1D ACVR1 FYN STK38 WEE1 CSF1R PRKG2 LIMK1 MST1R CDK5 TESK1 PASK TBK1 CDKL3 IGF1R CHEK1 GAK CAMK2B GUCY2C FER FGFR4 ULK2 CAMKK2 ROCK1 MAP3K7 PRKDC GRK5 OXSR1 CSK STYK1 EPHA4 STK38L ATM NEK2 CDK11B MKNK2 RYK HCK CSNK1G2 TAF10 ZAP70 GSK3B BMX PXK GRK2 PINK1 PDK3 YES1 IRAK2 STK17B CIT MAPK11 SGK3 STK16 EPHB1 CDK4 LMTK1 NTRK1 CAMK2D ABL1 CDKL1 TWF1 SYK LYN MAPK10 CSNK2A1 FGFR3 PRKX PRKCD RPS6KA1 MAPK9 NEK6 MASTL EPHA5 MAPK13 MAP3K8 MAP2K6 KIT GRK3 PRKCH SRPK1 EGFR OGG1 RPS6KA5 TYK2 RIPK2 ITK MAP2K1 RPS6KA4 MARK3 WHR1 CSNK1A1 IRAK1 EPHA7 FGFR2 MAP3K3 MAPK8 STRADA BMPR1A EPHA2 AXL RPS6KB1 TYRO3 BRD3 STK40 MATK RIPK3 DSTYK PKN1 MAPK1 RNASEL ULK1 RPS6KC1 ACVR2A PHKG2 EIF2AK1 MAP3K4 PIK3R4 AKT2 INSR ULK4 ULK3 MAP3K9 SRC NRBP1 CDK2 AURKB KSR1 PAK5 JAK1 ACVR1B DCLK2 COQ8A DCLK1 RPS6KL1 NEK11 PRKACB MAP2K5 KDR MAP2K3 CDK17 CSNK2A2 JAK3 NEK1 HUNK BUB1 CLK3 CAMK4 FLT1 LATS2 LRRK2 EPHB3 PAK3 CDK13 DAPK1 PRKCB EIF2AK4 PBK RPS6KA2 FGR MET BRD2 RPS6KB2 FLT3 LCK CAMK2A TESK2 MTOR ROR1 PDPK1 NTRK2 BCKDK STK32C TGFBR2 CHEK2 PDK4 ALK IRAK3 TWF2 BLK HIPK2 MAPK6 MELK MAP3K5 EPHB6 PRKCG RPS6KA3 MYLK CDK10 ARAF MAPK7 CSNK1D NLK RIOK3 STK36 FRK STRADB AKT1 MAP4K5 EPHA1 PKN2 VRK2 TRIM24 PTK2B CDK16 ERBB2 PSKH1 TRIM28 UHMK1 PRKD3 ADCK1 RIPK1 MARK4 FGFR1 STK39 PTK2 PRKCZ TXK TRIB1 BMP2K VRK1 IRAK4 PTK6 MAP2K4 PRP4K SGK2 SRPK2 BMPR1B TRIB3 GRK4 ANKK1 EIF2AK2 CDKL5 GUCY2D PDK2 STK4 CDK14 RIOK2 MAP4K2 CHUK SCYL3 EEF2K BUB1B MAPKAPK5 STK10 STK35 STK33 CSNK1E HIPK3 TNK1 PTK7 MAP2K7 TLK2 MLKL ERN1 TTBK1 FES PRKCE CDK3 FASTK PAK1 RET TSSK3 PDGFRB CDK9 ROR2 TTK TIE1 PAK2 MAPK4 DDR1 MAPK14 TP53RK PRKCQ MAPKAPK2 ACVR2B AURKA NEK4 TLK1 SCYL1 PRKG1 RPS6KA6 MAST2 MAP2K2 TGFBR1 PAK4 STK32B CAMK2G HIPK1 NUAK2 ERN2 CDK19 CDKL2 PIM3
